Paper: PMC12022905
Gene lists read by software from the paper's tables and supplementary files (Rummagene). Names were converted to human gene symbols, whatever the organism studied; row order is not kept.

Column: oc5c00022_si_001.pdf-6-N8; oc5c00022_si_001.pdf-6-C2
Genes (7): NR4A1, C4A, C5AR1, C3, C2, C5, C6

Column: oc5c00022_si_001.pdf-9-Atom_2
Genes (5): C5, NR4A1, C3, C2, C4A

Column: oc5c00022_si_001.pdf-9-Atom_6
Genes (5): C3, C2, C6, C5, C4A
